Paper: PMC4388690
Gene lists read by software from the paper's tables and supplementary files (Rummagene). Names were converted to human gene symbols, whatever the organism studied; row order is not kept.

Column: pone.0121557.s008.xlsx-ps1-Nearest_gene
Caption: 505, and 471 SNPs with a significant signal of positive selection for each PS (**S1 File**)  List with the outlier SNPs after sliding-windows.Information on SNP coordinates, α values for each model of selection (Africa, the Americas, or convergence), q-value, and nearest gene (NA stand for those cases where no gene was found in < 50 kb) is organized by sheet for each population set (PS).(XLSX)  Click here for additional data file
Genes (75): NSUN5 DPYS KIRREL1 GALK2 PPM1A COPS2 FKBP6 SGCZ NHEJ1 CCDC73 XIAP CFAP65 CD3D AUTS2 CMC1 APOL4 SUCLG2 ATXN10 CDH10 SETD1A MPZL2 RP1 LAMC2 POLR3H COL17A1 CFAP58 HSF2 PLXDC2 TTLL4 STAG2 APOL3 CWH43 SGCB LAMC1 RAD51B ANKRD26 FBLN1 TCF20 CD3E RBFOX2 DCAF13 C5orf34 CEP152 AZI2 GPC6 SLC35C1 LOC100129098 ACBD5 IZUMO3 SOST KMT2C USP46 MED27 LRRC66 SERINC1 PPP3CA RIMS2 SCP2 LMX1B PRKAR2B UNC5C NNT DCUN1D4 ERVMER34-1 FER1L6 SLC14A2 CRY2 MASTL SPATA18 APOL2 RGS8 OCIAD2 PRRG4 GALNT16 PKIB

Column: pone.0121557.s008.xlsx-ps2-Nearest_gene
Genes (67): SLC35C1 GOLGA6L1 FANCE AUTS2 FBLN1 LRRC66 CFAP70 P4HA1 SGMS2 PHF20 XIAP PLXDC2 PPP3CA KIRREL1 CWH43 CDH10 DCAF13 PRKAR2B DHCR7 NSUN5 SGCB RIMS2 SOST SGCZ SLC14A2 FKBP6 FKBP5 LMX1B MYOZ1 ANXA7 CRY2 ATXN10 MFSD2B DNAJC9 CFAP65 UNC5C TGFBR3 CYP7B1 SUCLG2 PKIB SCP2 PPP3CB SH2D1A NHEJ1 ECD ITSN2 TRIP4 FAM149B1 PRRG4 DPYS GPC6 DCUN1D4 CFAP58 TCF20 CCL28 STAG2 ZNF76 FER1L6 MAST2 ROBO2 BHLHE22 BTBD8 SPATA18 HSF2 CCDC73 NADSYN1 CYP2U1

Column: pone.0121557.s008.xlsx-ps3-Nearest_gene
Genes (106): CRTC3 OPCML ERVMER34-1 UNC5D SH3TC2 H4C16 PRICKLE2 FBXO40 TMEM170A OCIAD2 COPS2 ANKRD26 ARGFX BEX4 HIPK3 NSUN5 IQGAP1 BRCA2 EEFSEC ADRB2 PATZ1 PIK3IP1 ZNF682 BEX2 GUCY2C QRFPR SETD1A SEC61A1 TRIP6 APOL4 RUVBL1 TOP2B CFDP1 RBFOX1 PHC3 EPHB4 SPATA13 CWH43 SRRT VEZT MRPL1 ZFPM2 RARB APOL2 RBFOX2 LAMC1 SPATA18 RGS8 ABLIM3 LRRC66 IZUMO3 ZAN NDUFA12 GBA1 USP46 AGFG2 WHRN PEAK1 GALK2 RAD51B HMG20A PARP8 C5orf34 NTN4 DCUN1D4 MASTL APOL3 SLC26A5 CSTF3 FKBP6 ACHE BCL7C INPP5J SMTN KMT2C PLBD1 SETDB2 SCP2 EIF4ENIF1 CAB39L LIMK2 N4BP2L1 TYW1B ATF7IP PAX7 PPM1A PKIB SGCB CHST6 SERINC1 HSF2 FRAS1 FDPS ZNF90 PCDH17 ROBO2 ZNF93 PSTPIP1 NR2C1 CEP152 SLC12A9 LAMC2 NNT BHLHE40 FGD6 GPR160

Column: pone.0121557.s008.xlsx-ps4-Nearest_gene
Genes (115): PARP4 PATZ1 TMEM170A ACHE FKBP5 ZNF682 PPP3CB DNAJC9 CHST6 FRAS1 EPHB4 FEM1C ZNF93 VEZT WHRN CYP2U1 FGD6 ERP27 DHCR7 TRIP4 LIMK2 PKNOX2 PRH1 ATF7IP MFSD2B PAX7 CFAP70 SLC26A5 CSTF3 UNC5D PUS3 ACRV1 BHLHE40 LRRC66 C11orf91 SGMS2 N4BP2L1 NSUN5 EPB41L1 FBXO40 HSF2 BRCA2 GOLGA6L1 ZNF90 PHF20 TAS2R14 KIAA1549L PIK3IP1 BEX2 PEAK1 SPATA18 OPCML RBFOX1 PLBD1 AGFG2 ISM1 BEX4 HMG20A SERPINE1 TRIP6 CFDP1 SLC12A9 SKIL HIPK3 ZNF76 P4HA1 SRRT MAST2 ARGFX ANKS1A KHDRBS2 HYLS1 MYOZ1 PHC3 DCUN1D4 ROBO2 BTBD8 SGCB CWH43 SMTN QRFPR NDUFAF5 FAM149B1 ZAN MRPL1 NR2C1 TERF2IP ANXA7 SPATA13 NADSYN1 PARP8 TAS2R31 SETDB2 SCP2 PRR4 CCL28 GUCY2C FANCE ACTR2 CAB39L TASP1 ECD TOP2B ITSN2 FKBP6 GPR160 NDUFA12 NTN4 TYW1B PKIB EIF4ENIF1 CENPO INPP5J PATE1 SLC7A14

Column: pone.0121557.s010.docx-0-Gene
Caption: 19 are found to be functional non-synonymous mutations (missense) in one or two PSs (**S2 Table**)  Outlier non-synonymous SNPs showing significant directional positive selection signals in African and Amerindian populations suggesting adaptation to tropical forests.(DOCX)  Click here for additional data file
Genes (14): TRIP6 SH3TC2 ZAN ECD ZNF862 LAMC1 TTLL4 FGD6 CFAP65 ITSN2 PUS3 LIMK2 CFAP70 MAST2
